Gene lists read by software from the paper's tables and supplementary files (Rummagene). Names were converted to human gene symbols, whatever the organism studied; row order is not kept.

Genes (167): AAK1 ABL1 ABL2 ABR AKT1 AKT2 ARAF ATM BAZ1A BAZ1B BCKDK BCR BLVRA BMP2K BMPR2 BRAF BRD2 BRD3 BRD4 BTK CAMK1 CAMK1D CAMK2D CAMKK1 CAMKK2 CDC42BPB CDK11B CDK12 CDK13 CDK16 CDK17 CDK7 CERT1 CHEK2 CLK3 CSNK1D CSNK1G2 CSNK1G3 DAPK1 DAPK3 DSTYK EEF2K EIF2AK3 FES FGR FYN GAK GASK1B GSK3A GSK3B GTF2F1 HCK HIPK3 IGF1R IKBKB ILK IRAK3 KALRN KSR1 LATS1 LIMK1 LRRK2 LYN MAP2K2 MAP2K4 MAP3K1 MAP3K11 MAP3K2 MAP3K20 MAP3K3 MAP3K4 MAP3K6 MAP3K7 MAP3K8 MAP4K1 MAP4K2 MAP4K4 MAP4K5 MAPK1 MAPK14 MAPK3 MAPK9 MAPKAPK5 MARK2 MARK3 MAST2 MAST3 MATK MINK1 MKNK1 MTOR NEK1 NEK4 NEK9 NRBP1 NRBP2 NRK OXSR1 PAK1 PAK2 PAK4 PAN3 PEAK1 PKN1 PKN2 PRAG1 PRKAA1 PRKACA PRKACB PRKCA PRKCB PRKCD PRKCH PRKCQ PRKD2 PRKD3 PRKDC PRP4K PTK2 PTK2B RAF1 RIOK1 RIOK2 RIPK1 RIPK2 RIPK3 ROCK2 RPS6KA1 RPS6KA3 RPS6KA4 RPS6KC1 SCYL1 SIK2 SIK3 SLK SMG1 SNRK SRC SRPK2 STK10 STK11 STK17A STK24 STK3 STK32C STK4 STRADA SYK TAOK1 TAOK3 TBK1 TESK2 TGFBR2 TLK1 TLK2 TNIK TP53RK TRIM24 TRIM28 TRIM33 TRIO TRPM7 TRRAP ULK1 ULK3 VRK3 WNK1
Column: DataSheet_2.xlsx-PhosphoPeptide_Report-Unnamed_7
Caption: Click here for additional data file

Genes (162): AAK1 ABL1 ABL2 ABR AKT1 AKT2 ARAF ATM BAZ1A BAZ1B BCKDK BCR BLVRA BMP2K BMPR2 BRAF BRD2 BRD3 BRD4 BTK CAMK1 CAMK2D CAMKK1 CAMKK2 CDC42BPB CDK11B CDK12 CDK13 CDK16 CDK17 CDK7 CERT1 CHEK2 CLK3 CSNK1D CSNK1G2 DAPK1 DSTYK EEF2K EIF2AK3 FES FGR FYN GAK GSK3B GTF2F1 HCK HIPK3 IGF1R IKBKB ILK IRAK3 KALRN KSR1 LATS1 LIMK1 LRRK2 LYN MAP2K2 MAP2K4 MAP3K1 MAP3K11 MAP3K2 MAP3K20 MAP3K3 MAP3K4 MAP3K6 MAP3K7 MAP3K8 MAP4K1 MAP4K2 MAP4K4 MAP4K5 MAPK1 MAPK14 MAPK3 MAPK9 MAPKAPK5 MARK2 MARK3 MAST2 MAST3 MATK MINK1 MKNK1 MTOR NEK1 NEK4 NEK9 NRBP1 NRBP2 NRK OXSR1 PAK1 PAK2 PAK4 PAN3 PEAK1 PKN1 PKN2 PRAG1 PRKAA1 PRKACA PRKACB PRKCA PRKCB PRKCD PRKCH PRKCQ PRKD2 PRKD3 PRKDC PRP4K PTK2 PTK2B RAF1 RIOK1 RIOK2 RIPK1 RIPK2 RIPK3 ROCK2 RPS6KA1 RPS6KA3 RPS6KA4 RPS6KC1 SCYL1 SIK2 SIK3 SLK SMG1 SNRK SRC SRPK2 STK10 STK11 STK17A STK24 STK3 STK32C STK4 STRADA SYK TAOK1 TAOK3 TBK1 TESK2 TGFBR2 TLK1 TLK2 TNIK TP53RK TRIM24 TRIM28 TRIM33 TRIO TRPM7 TRRAP ULK1 ULK3 VRK3 WNK1
Column: DataSheet_2.xlsx-phospho_STY_site_report-Unnamed_14
Caption: Click here for additional data file

Genes (57): ABCF1 ACAP2 ACIN1 AHNAK AKAP13 ARHGEF2 BCLAF1 CARD9 CBX3 CCDC88B CD2AP CHAMP1 DBNL DCK DENND4C DOCK7 EIF3J EVL GIT1 GP1BB HACD3 HDAC2 HNRNPU HSP90AB1 IFI16 KTN1 LST1 NELFE NOP56 NPM1 PACS2 PAK2 PDCD5 PDHA1 PHRF1 PI4KB PLEC PML PPFIBP2 PPP1R14A PPP6R3 PRP4K RBMX RFC1 RTN4 S100A9 SAMHD1 SCAMP2 SMCR8 SRRM2 STK10 TOP2B TRA2A WDFY4 WDR44 YBX1 ZC3H13
Column: DataSheet_1.docx-0-Gene_Name
Caption: as a C6H12O5 (open galactose)-dendrimer control. The dendrimers were validated using plant lectins ( **Sl. Figure 1**)  Click here for additional data file

Genes (95): ABL2 ACIN1 AHNAK ARHGAP1 ARHGAP9 ARHGEF11 ARHGEF2 ATXN2L BCKDK BCLAF1 BIN2 CD200R1 CDC42BPB COL19A1 DDB2 DLGAP4 DNAJC5 EEF1D EIF2S2 EIF4G3 EIF6 EPB41L2 EPS15 FKBP15 FLVCR2 FMNL1 FOXK1 H1-2 HNRNPA2B1 HYCC1 ITPRID2 IWS1 JUN LARP4B LARP7 LCP1 LRCH4 LSP1 MADD MAP1A MAP1S MAP3K7 MAP4 MAP4K1 MARK2 MIA3 MTDH MYCBP2 MYO18A NCOR2 NDRG3 NFRKB NMT1 NUCLEOLIN PCBP1 PCM1 PEA15 PI4K2A PLEC PPP1R12A PRKAB1 PRKAB2 PRKAR1A PRPSAP2 PXN RBM14 RBMX RGS14 RPL24 RPRD2 RPS6 RTN4 SAMHD1 SERBP1 SH3KBP1 SLCO2B1 SPN SRRM2 STAT3 STAT5A STIM1 STK10 STMN1 SUZ12 SYNRG TBC1D5 TBC1D9B TFEB THRAP3 TKT UBAP2L USP9X VIM WDR44 ZFP36
Column: DataSheet_1.docx-1-Gene_Name
Caption: as a C6H12O5 (open galactose)-dendrimer control. The dendrimers were validated using plant lectins ( **Sl. Figure 1**)  Click here for additional data file

Genes (37): AP3B1 ARHGEF2 BCLAF1 BUD13 CFL1 CORO7 EPS15 EVL HACD3 HCLS1 HDGF HNRNPK HNRNPU HSP90AA1 JPT1 LILRB3 LSP1 MFAP1 NCBP1 PAK1 PALM2AKAP2 PCYT1B PDCD5 PPFIBP2 PPP1R18 PTPN7 RABL6 RALY RANBP3 RGS14 RNF213 SH3BP1 SRRM2 TOM1 WDFY4 XRCC6 ZC3H18
Column: DataSheet_1.docx-2-Gene_Names
Caption: as a C6H12O5 (open galactose)-dendrimer control. The dendrimers were validated using plant lectins ( **Sl. Figure 1**)  Click here for additional data file

Genes (70): ADD1 AKAP12 ANKS1A ARRB1 ASAP1 ATP6V0A2 CD200R1 CEBPB CEP135 DDB2 DENND4C DNAJB6 DOCK2 EEF1D EEF2 EIF3B EPS15 FES FIP1L1 FNBP4 GPS1 HNRNPK HNRNPU HTT IL16 KIAA0930 MAP1A MAP7D1 MPHOSPH8 MYO1F NDRG2 NFATC2IP NOP56 PABIR1 PAK2 PALM2AKAP2 PDLIM2 PGAM1 PHKB PPIG PPP1R14A PPP6R3 PRRC2C PXN RAB11FIP1 RAF1 RBM39 RCOR1 REEP4 RGS14 RGS3 SCAMP2 SEC16A SERBP1 SH3BP1 SH3KBP1 SHTN1 SLC27A3 SLTM SRRM2 STAT5B STUB1 TALDO1 TBC1D5 TMPO TMX1 TOM1 WASHC2C ZNF609 ZNRF2
Column: DataSheet_1.docx-3-Gene_Names
Caption: as a C6H12O5 (open galactose)-dendrimer control. The dendrimers were validated using plant lectins ( **Sl. Figure 1**)  Click here for additional data file

Paper: PMC8100677
